Paper: PMC8605996
Gene lists read by software from the paper's tables and supplementary files (Rummagene). Names were converted to human gene symbols, whatever the organism studied; row order is not kept.

Column: v1.xml-Extended_Data_Table_4-Gene_ID
Genes (65): PTGER4 CD1C CD36 TLR2 TOP2A C1QB CXCL10 NR1H3 LCK NFAM1 CTLA4 GPR174 CCL3 ITK SOCS1 KLRK1 ECM1 FCER1G CTSS MMP14 B2M CCL5 VIM PTPN22 TLR8 CDKN1A CXCR4 STING1 HLA-DRA ITGA4 ICOS PDCD1 APOBEC3G ADGRE2 ISG20 LAT2 CD79A CXCL9 RAC2 IL1RN CLEC12B SCIN RAB7B CFB IRF7 COL3A1 CD74 SLAMF1 CCL2 CFP TNFSF15 HLA-F SPI1 BST2 MAFB LY96 LAX1 IKBKE LPXN PPARG CLEC6A IRF4 CD7 MX2 CD14

Column: v1.xml-Extended_Data_Table_4-Gene_ID_1
Genes (71): PIK3CD C1QC RHEX HRH1 CH25H CXCL16 LGMN HCLS1 TNFSF8 IRF1 C5AR1 KLF10 PTPN6 IRF8 TMEM106A TRIM34 CMKLR1 SPIB GPR183 PSMB9 ZFP36 RUNX1 FCGR2B CGAS MX1 TNFSF13 IL1A C1R CD44 PYCARD PLSCR1 MFNG CLEC7A ICAM1 TGFBR2 MILR1 CFD TGFB1 MDK RNASE6 VAMP8 TNF TRIM22 RNASEL OAS1 CCR2 ELF4 THEMIS2 FOS EVI2B HLA-E CXCR5 CD3E ISG15 FYB1 CCL4L1 CCRL2 BTK LYN COCH NMI LCP2 TNFSF13B MZB1 IL33 EGR1 CXCL8 CCL8 CXCR3 IKZF3 IRF5

Column: v1.xml-Extended_Data_Table_4-Gene_ID_2
Genes (73): SLC11A1 RAB20 MOV10 C3 ZYX NLRP1 RIPK2 H2BC12 DUSP1 SMAD3 GCNT1 B4GALT1 ANXA1 STK4 TIPE2 NRROS SOCS6 IL1B PLA2G4A PRKD2 POLD1 TNIP2 NFATC2 ALOX5 TAPBP ZFP36L1 SWAP70 PSME1 TRIM56 IL7R CD80 CCR1 JUN TLR5 WAS ACTR3 OAS3 ZFP36L2 TLR6 TWF2 IL18 ACTN1 TLR1 MYD88 CMTM3 RIGI CCR5 MYC IRF9 PARP3 STAT2 SH2B3 CD276 CD46 ZC3H12A CEBPB F11R THBS1 IFI16 TRIM21 SAMHD1 TRIM14 PSAP RFTN1 GAB3 CBFB FES MEF2C ANO6 TRIB1 MYH9 CD4 NLRP3

Column: v1.xml-Extended_Data_Table_4-Gene_ID_3
Genes (66): CD19 ZAP70 LTB OSM ITGA6 IL1A ADGRE2 IRF4 MAFB STAMBPL1 SELL IL10 CST7 CXCR5 CD7 PPARG CSK MZB1 C1QB CD79A CD36 SH2D1A HOXB6 IL7 CXCR4 LCK NR1H3 RB1 PELI1 CCR7 IL1RN SH3KBP1 VAMP8 FCER1G KLRD1 VIM CDKN1A SCIN MMP14 GPR174 FCGR2B CXCR3 ICOS PLA2G2D FAU LAX1 CD9 CXCL10 CCL3 CCL18 KLRK1 TRIM11 CFP LY6D ECM1 NFKB1 CYRIB NFAM1 ITK ACTG1 CXCL8 RAC2 ABI1 IL2RA TXLNA CXCL9

Column: v1.xml-Extended_Data_Table_4-Gene_ID_4
Genes (69): IRF5 CCR5 TMEM106A C1QC HLA-DRA HLA-E IRF8 CMKLR1 EGR1 MILR1 TNFSF15 CCL4L1 BST2 CD74 PLA2G4A CD14 PTGER4 SPI1 ELF4 PTPN22 CCL2 ISG20 LY96 NCR3 PSMB9 RAB7B GPR183 IRF7 PTPN6 ICAM1 KLHL6 TNFSF13 LCP2 TLR2 CNR2 LAT2 PLSCR1 PYCARD CCL5 CH25H MX2 CFB CCL19 NFKBID APOBEC3G LPXN VSIG4 HCST COL3A1 SOCS1 STING1 RUNX1 BTK LYN IKZF3 WAS CGAS HRH1 CD3E C5AR1 HCLS1 ITGA4 B2M PDCD1 LGMN CLEC6A CCRL2 TLR8 CTSS

Column: v1.xml-Extended_Data_Table_4-Gene_ID_5
Genes (71): PIK3CD ZNF335 CCR1 GAB3 CCR4 ZFP36 JUN TRIM34 AIF1 CXCL16 IL18 IL1B IKBKE IFI16 MFNG HLA-F CCR2 NFATC2 PIK3R6 TWF2 RARRES2 TAPBP NLRP1 THEMIS2 C5AR2 RNASEL IRF1 MDK TNFSF8 RARA TNFSF13B TBC1D10C CD80 KLF10 CLEC7A TGFB1 RAB20 TRIM22 CMTM3 AQP3 ACTN1 LOXL3 CD4 CEBPB NRROS APOD C1R B4GALT1 CFD RNASE6 CLEC4A NMI CD44 CD28 TKFC SPIB FYB1 TNFRSF17 EVI2B TLR1 TGFBR2 IL7R TIPE2 FOS CD40LG TLR5 SH2B3 PDCD1LG2 F11R TRIM21 GCNT1

Column: v1.xml-Extended_Data_Table_4-Gene_ID_6
Genes (72): PRKD2 RIGI PRKCB SLC11A2 TRAT1 TLR10 TRIB1 EMILIN1 SLC11A1 PRELID1 NFIL3 STAT2 SWAP70 MAP3K14 LBR TMOD3 PELI1 CTLA4 LRCH1 MYH9 MPP1 RIPK2 ACTR3 TRIM11 H2BC12 FLCN RFTN1 IRF3 NLRP3 TRIM14 SLA2 TFEB OAS3 TLR6 CXCL1 POLD1 SOCS6 IL36G ZYX TNFRSF13B DUSP1 PSME1 BCL2L11 BCL10 NUP85 TLR4 THBS1 TNIP2 ZBTB1 IRF9 MYD88 MYC MEF2C ZC3H12A FES CEBPG CBFB RPS3 CD160 SLAMF1 FASLG CD40 CLEC12B PARP3 PSAP ANO6 SMAD3 LTBR TNFRSF8 STK4 RHOA ATP6AP1

Column: v1.xml-Extended_Data_Table_4-Gene_ID_7
Genes (71): SWAP70 PSME1 CD3D PRELID1 TRIM14 SLC11A1 RIPK2 MAP3K14 IRF9 TRIM11 TNIP2 MEF2C PRKCB NFIL3 DUSP1 RHOA TMOD3 FES TLR6 SLC11A2 SMAD3 BCL2L11 TFEB CEBPG MYD88 ZYX LTBR RFTN1 BCL10 MYH9 CXCL1 MYC LRCH1 ZC3H12A CBFB FLCN MPP1 PARP3 CD40 CTLA4 FASLG STAT2 POLD1 RIGI ANO6 THBS1 ZBTB1 RPS3 TLR4 CD160 IRF3 ATP6AP1 PRKD2 IL36G STK4 CLEC12B TRIB1 OAS3 SLAMF1 PSAP NUP85 SLA2 LBR PELI1 EMILIN1 ACTR3 TRAT1 TLR10 SOCS6 H2BC12 TNFRSF13B
